Paper: PMC11233524
Source: Rummagene, which extracts columns of genes from supplementary tables. Genes are given as human symbols even where the study used another organism, and not in the table's order.

Column: Table_5.xlsx-Astrocytes_diff_signific-gene
Genes (498): H4C3 MT2A ATXN1 ZNF106 RPL11 ZSWIM6 FILIP1L NSG2 ANTXR1 USP11 SLC1A3 SCN3A GCLC ERBIN TPT1 CDH11 ZFAND5 TNR ITPR2 LRATD2 PHYHIPL TMA7 ANK3 NEU1 NDUFS5 ABAT RPS23 IFRD1 AGO3 FAM13C LRRTM4 UNC80 DCTN3 SMARCA5 PTPN12 GAPDH SYT14 YBX1 HEY1 OST4 SIRAL2 KLF2 SRRM4 UBE2H SCP2 AHI1 KANSL1L MRPS21 ARL4C PLP1 ATP5F1E VCAN NUPR1 TCIM NKAIN3 GSPT2 ZEB1 EMP1 AMER2 LRRC8A GADD45G CEBPD ANXA5 PGK1 TMSB10 ZNF208 NAV2 DCT TRIM56 RPL7 LMO4 SEZ6L2 NDUFA5 SCG2 TMED5 CXXC5 ITGB1 TUBB2B SPTSSA GEM CDO1 APOE CIRBP ID3 TUBB PARK7 CALD1 TSPYL2 KLRC2 MAPK8 ATP5ME ATP6AP2 ALDOC GPSM2 TMSB4X MOB1A CDK2AP1 FERMT2 NRXN1 CEBPG TMEM107 MACF1 TNC SERF2 PARP14 CHGB DNAJC15 SIRT1 PDLIM3 CCND1 ENO1 CCN2 RPS2 PDE4B ZNF483 KIF1B PTPRZ1 H2AZ1 S100A10 FNBP1L CNN3 HMGN2 PDZRN4 ZEB2 EIF1AY PTP4A2 LRIG1 BCAS1 POLR2J MAT2A CD44 SLC38A1 UBB GRAMD2B ZBTB16 IER5 DNER DNAJB4 DGKG CSRP2 OLFM1 CDC42 MRPL18 MYL6 SRGAP1 CDV3 FNIP2 FAM13A N4BP2L2 RASD1 DDIT4 HSPA1A COMMD6 EGR3 SASH1 SLC44A1 SPON1 GNB2 ANXA2 MYO10 CRISPLD1 TMEM70 EIF4A1 DNAJB1 CSRNP3 DEK SYF2 HES6 CCN1 PDCD5 TCEAL5 SLC25A25 RBM3 RIMS2 SEC61G AKAP12 ADCYAP1R1 RGMB SNTG1 SOD2 TPM4 LGALS1 VEGFA GPR158 MLLT3 WTAP NDUFB11 DAZAP2 HEXIM1 TRAK2 SOCS4 SH3BGRL3 RSRP1 S100B MAGI3 SSTR2 GAP43 SAT1 MYO16 PNPLA8 NICOL1 TLE4 HSPA6 CDKN1C GABBR1 TSPO SRRM1 GOLGA4 ZKSCAN1 ATCAY LDHA RPL3 EIF2S2 PTPRE SEZ6L CYSTM1 EZR PCDH7 SLC3A2 MT-CO2 HS3ST1 CSF1 MIDN PRCP MAF PSAT1 IL17D ACTB SCN3B MAP1B THRA COPB2 H2AX TFDP2 RAB13 SRSF4 ARL6IP1 GRIA4 ZNHIT1 PRDX1 KTN1 PRPF38B CCDC171 RPF1 ARHGAP21 PMP2 PHACTR1 PTN FLNA GABRB3 EIF4A3 OLIG1 SERPINE2 BUD31 PSMC6 INA PNN CLIC4 SOX2 AKIRIN1 MIF MYT1L SLITRK5 ERO1A BEX1 CMPK1 LMO3 GNG5 RAMP1 USP9Y ETV1 MYCBP2 DNTTIP2 IDI1 RHOQ SULF2 ANXA1 PGM2L1 ZNF655 REST VMP1 NUCKS1 SCN1A RPS3 KIF5B JUNB MIER1 DUSP1 ATP6V1F CDYL LIFR LRRTM2 GADD45B GNAI2 NFIB LIMA1 RICTOR ANK2 SEPTIN11 MAFB OLIG2 ZFP36L1 MT-CO1 ANKRD11 SCRG1 DDX17 NUFIP2 FAM162A RHOC CCNL2 RTRAF ADCY2 SLC6A6 ZNF326 NRARP DLL1 MSTN DDX5 ACTN4 FAM110B ZFYVE16 DDR2 YTHDF2 YBX3 CCSAP PPP1R14B GPM6B SLC6A1 IGFBP2 SRSF11 TMEM67 OGFRL1 FXYD6 NR2F1 CPE IGFBP5 PEG10 SLC1A1 SPOCD1 HNRNPR SHPRH NFIA HBP1 TXNIP NFIC BASP1 SCN2A SSPN PCDH9 C1QL1 FRRS1L CREB5 SRPK2 BNIP3L H2AC25 LUZP2 MXI1 ATP5MF MAP1A PTPRD MAGI1 TMT1A CSDE1 IER2 DYNC2I1 MYH7 JUN TMEM167B RBBP7 FOXG1 SCG3 FIGN ISCA1 GADD45A RFX3 BRD10 UQCRH RPL12 RPL22 GBP2 ANKRD12 ATP1B2 WSB1 SECISBP2 RPS24 CEP126 NOVA1 PSD2 PLOD2 DYNC1LI2 RASL10A UQCRFS1 TSPAN7 NAMPT VIM CRTAP RTN1 TMEM100 SAMD4A ADGRV1 PNRC1 GNB1 PLK2 INTS6 CDC37L1 RTN4 NDRG2 FEM1C KLF6 SPOCK2 DNAJC8 SMOC1 ANP32A STMN4 FIBIN NALF1 CALU MTPN SLC1A2 CSPG5 CMBL AZGP1 HIP1R RPS19 COX6B1 PURA RORB HP1BP3 TAF13 RABAC1 CAPZB CADM1 PSMD8 MAFF CADPS NUDT3 KLHL9 B3GAT2 HNRNPK MPC1 CRYAB PCSK1N FBXO32 PLCG2 DDX3Y IFI16 SH3GLB1 OAZ1 ARL4D UHRF2 SNRNP70 SLC22A17 ZFPM2 HSPA1B SRSF10 SEM1 IDS GOLGB1 ZDHHC21 UTY CSMD3 CITED2 AKNAD1 RND3 WLS SMIM30 DBI RPS12 SLC16A1 CCDC144A EGR1 HSPH1 SNAP25 PEA15 CENPB RPS4Y1 DNAJC2 CAPZA2 MAP4 ADM ITPRID2 FAM133B NASP PLEKHA5 EIF4G3 STK17A PDAP1 AFDN ARPP21 GNAI3 HIPK2 ENHO CAPNS1 CAP1 RAP2A RPL41 RPS16 SERBP1

Column: Table_5.xlsx-Oligodendrocyte_progenit-gene
Genes (409): RND3 ABAT AKAP9 QKI CENPE GNB1 HNRNPD ADD3 PCDH7 PRDM2 KLRC2 SPHKAP CDC37L1 MTPN SOX4 BCR SYF2 CEMIP2 DNAJB1 PURA SPARCL1 CRISPLD1 BTG2 BRD7 LRRTM4 ITPR2 H1-10 PPP1R14B EGR1 HIP1R PHLDA1 LRATD2 PSAP H3-3B SLC1A2 HTRA1 SRI SURF6 ZRANB2 THBS2 VIM TMA7 EMC10 SLC16A1 CREB5 NRXN1 CPLANE1 INA SRRM1 RFX3 CAMLG GNG5 CENPF GPR155 COMMD6 STMN2 CD81 CA8 PSMB1 NEDD9 CMBL KANSL1L ZNF208 HP1BP3 SLC1A3 PTPN12 CPE SEZ6L2 NIN TMEM100 SMOC1 MKI67 FGF14 NOVA1 PCDHA3 TSPAN7 UBB HSPB1 TFDP2 TMEFF2 NALF1 EGR3 KDM1A OPHN1 RERE PLP1 KMT2C AHI1 SRSF4 SCG2 NME3 ZFYVE16 REPS2 KIF1B CPEB4 SLC2A13 RPL23A GRIA4 CALU SRSF11 PMP2 PTGDS DNTTIP2 MARCKSL1 GADD45B ZNF676 HLA-A SAT1 LRRTM2 NDRG2 SFPQ RABAC1 RPS16 CDC42 SPEN HSPA1B ARPP21 CSDE1 LIFR RHBDL3 PDAP1 RPS12 RASSF4 PDE8B GPR17 ZFPM2 IGFBP2 DNAJB6 DNAJC8 CSRNP3 H2AC11 RTN1 CDKN1C DDX17 PRDX1 RHOU HES6 ETV1 FAM13C SNAP25 NICOL1 SAMHD1 RBBP7 WSB1 NTM THRAP3 RBBP4 LDLRAD3 COBL HNRNPR BUD31 ATOH8 HSPH1 ZSWIM6 HAPLN1 AFF3 SUPT5H PHYHIPL TSPYL2 AMER2 RAMP1 SEMA5A TRIM67 ATP5MF EGFR FIGN NRCAM MATCAP1 UQCRH MYT1L CBX3 PTPRD RASD1 MLLT3 ASPHD1 PTTG1 HMGN2 COX6B1 GPR158 UTY CADPS RBMS3 LSM8 KIF5B PARD3B ATRNL1 DTNA DSCAM LDHA TLE5 EIF1 KHDRBS1 EIF4G2 RPL27A ANK3 AKNAD1 CALM1 BCAN STMP1 SGMS1 ZFHX4 MEGF11 SSBP1 TLE4 NASP GRIA2 DPYSL3 TTN SCG3 LUZP2 GOLGA8A ENO1 FNBP1L LMO3 YBX1 GPM6B SLC38A1 BTF3L4 FXYD6 MFNG ZDHHC21 EIF1AX IDS SEM1 GADD45G MYO16 CDK6 PRPF38B ARID5B PLPPR1 ZMIZ1 MIER1 TMSB10 CEP126 CSMD1 HDAC2 POU3F2 ZNF644 NUSAP1 KDM5D SERPINE2 GABRG2 SRSF10 SCN2A IER2 SMARCC1 EFCAB5 USP11 RPS4Y1 GFAP PNN GPR37L1 ANGPTL2 APOE PTN TUBB MCM7 NFIA TMEM67 NDUFA10 GALNT13 TUBB3 CIRBP POLR2J DLX5 BCAS1 TOX3 MIF BMP2 RCC2 DNAJC2 LRRTM3 RTRAF RGCC PHACTR4 RPS24 TOP2A HSP90AA1 DDIT4 NFIB RPL22 VEGFA PSMB7 PPP1R12A PDCD5 ATP5MC2 RPL11 DYNC2I1 GABRB3 CAPZB DNER ZBTB16 ARL4C CHD7 BEX1 REST PGM2L1 PCDH9 CHGB SPIN1 TNR TNK2 UNC80 YBX3 NAP1L1 BOC TPM4 ZFAND2A ELN SNTG1 FIBIN HSPA1A CCNL2 MACF1 ANKRD11 TSPO METRN MGP TUBB2B GPSM2 STMN1 AFDN AZGP1 EIF4G3 PLEKHA6 RGMB SMARCA4 MTCL2 HMGB2 TUBA1B TPX2 LMO1 SMC4 SLC6A1 USP1 CALD1 CCDC144A NFIC DLL3 UPF3A HEY1 MIMS2 DUSP1 HIP1 SERBP1 SGK1 NTRK2 FABP7 DEK FRY RPL41 TCAF1 PTPRE POLR2J3 CSMD3 SLITRK5 WTAP MAFB RAB31 SLC22A17 HSPA6 UBA2 TUT4 PNRC2 UHRF2 YTHDF2 PNRC1 UST TMEM167B RPL12 PDLIM3 HNRNPUL1 PLK2 RPS19 TXNIP PDGFRA RPS23 AASS TOPORS SRP14 MT-ND3 LGALS1 ZFAND5 RALGPS2 CA10 ABCF1 GRAMD2B FAM110B CCSER2 ZCCHC24 MIS18BP1 VCAN SEZ6L BRD10 RIMS2 DDX3Y MTAP H1-5 SLAIN1 PIK3R1 S100B HAP1 H2AZ1 H1-2 CMPK1 SCD5 LMO4 USP9Y CACNG4

Column: Table_5.xlsx-Oligodendrocytes_diff_si-gene
Genes (85): GSTP1 CSRP1 PTPRZ1 ZFYVE16 DDIT3 PLLP ZFAND2A RGCC NEFM HSPA6 MT-ND3 KDM5D HSPA1B HSPA1A STMN4 MID1IP1 SIRAL2 GNAS NPHP3 MT-ND2 RPS4Y1 MYADM MARCKS FOSB UBB MT-CO2 EGR2 RNASE1 MT-ND6 FIS1 PLAAT3 HSPD1 JAKMIP3 MT-ND5 ATF3 DBNDD2 MAP6D1 EGR1 TALDO1 GSN MAP1B PMP2 CCL3 HSP90AB1 MT-ATP6 LGALS1 CALM1 FEZ1 MT-ND4 DPYSL5 CKB MT-ND4L TMSB4X MAL USP9Y CRYAB TXNIP MAT2A MT-CO1 HSP90AA1 PTGDS DDX3Y IER2 TUBB2B HBS1L EEF1A1 JUN UTY CFL2 B2M MT-CO3 MT-CYB MT-ATP8 FTL RPS2 DNAJA4 ZDHHC11 PTN DNAJB1 HSPH1 PCDH10 FTH1 HEPN1 TUBB MT-ND1

Column: Table_5.xlsx-Endothelial_cells_diff_s-gene
Genes (135): ACSL3 DST RPS4Y1 RPS13 EXT1 TMEM204 WASHC2A MT-ND4 RPL36AL MT-ND4L B2M RSAD2 TMEM123 OMD HBEGF SPARCL1 NUDT16 PER3 HLA-C LY6E RPL19 DDX3X MXI1 FAU MT1A TXNIP COL4A2 RPS24 TMCC3 TAMALIN SLC16A1 LAMB1 CD320 USP9Y MARCKS RPS12 UBB IFNGR1 PDK4 IFIT3 SOX4 MT1M MT-CO3 RPL10 SLCO1A2 ST6GAL1 RGCC RPS25 STOM ADIRF GNG5 RPL17 SELENOW BST2 IFI44L RPL26 PTGDS CD93 DDX3Y MT2A MT-CYB RPS18 MT1E CRYAB TPM1 SPG7 XAF1 RPL39 SSR3 PTPRZ1 IFI6 MT-ATP6 VAMP5 HSP90AB1 FTL DYNLRB1 TMSB10 MCAM TSC22D1 AKR1C3 RABAC1 RPS14 RPS27 RAC1 RPL34 RPS9 NR1D2 HSPA1B PPP1R14A NET1 PLCG2 RPL30 PPFIBP1 IL1R1 RPS8 IL6ST PDGFB PFDN5 RPS27A ITM2A POMP IFIT2 IFITM3 SLC4A7 COX6B1 HERC6 SRGN DUSP6 HLA-DRB5 HIGD1B DLL4 ISG15 NPIPB5 RPL35A STC1 CA4 NREP RPS28 LIFR RPS3A FKBP5 IFITM1 AKAP12 RGS5 RPS23 MT-CO1 FTH1 PTN ATP1A2 HSPG2 TPT1 MT-ND1 AKAP13 IFI27 RPS15

Column: Table_5.xlsx-Microglia_cells_diff_sig-gene
Genes (97): RPSA MARCKS PTPRZ1 RPL35 TRA2A HSP90AB1 PSME4 NAV3 UBA52 APOC2 ZBTB16 PTMS RPL37A DDX21 CCL3 TUBB MYO1E SPP1 HSPA6 RPLP0 ARIH1 ZFYVE16 CCL3L1 SIRAL2 COTL1 GRID2 PABPC4 DIP2A NCOA3 TNFAIP2 SMAP2 LDHA DDX3Y RPLP2 DDIT3 ACTB PHACTR1 OTUD1 HSPB1 PTGDS SERPINE1 PLEK RPL18A FAM133B WDR74 CCL4 RGS1 MAP2 CCL4L2 RPL27A CD74 TBC1D12 RPL23 HLA-DRB5 ATP5MF PPIA CHKA RNF213 MRC1 RPS16 HLA-DQB1 IFI44L MERTK RPS2 CH25H TRIM22 CXCR4 SEC14L1 USP8 RPL36A MTSS1 UTY HLA-DQA1 DAB2 DNAJA4 KCNMA1 VIM DYNC1LI1 LGALS1 KDM5D RPL39 RPL34 DYNC1H1 CSGALNACT1 IVNS1ABP CRYAB AP2A2 MAN1A1 RPS18 NOVA1 SERF2 FRMD4B ACTG1 ROCK1 USP9Y IFNGR1 XAF1

Column: Table_5.xlsx-Naive_CD4T_diff_signific-gene
Genes (15): SIRAL2 CRYAB UTY PTPRZ1 PTGDS KDM5D PLP1 ZCCHC2 HSPA1A RPS4Y1 HLA-C DDX3X USP9Y DDX3Y TRIM22

Column: Table_5.xlsx-Exhausted_CD8T_diff_sign-gene
Genes (8): UTY HSPA1B RPS4Y1 USP9Y ATF3 DDX3Y HSPA1A DDIT3

Column: Table_5.xlsx-Mural_cells_diff_signifi-gene
Genes (69): ZIC1 PTP4A3 IRAG1 SIRAL2 H3-3B PTH1R TPM4 MYH11 VIM ARPC5 HSPA1B MYOCD GRAMD2B COL18A1 PTGDS IFITM1 PPP1R12B DNAJB1 SORBS2 FAT1 SLC6A13 MTCL2 CCT6A FLNA SLC6A12 P2RY14 NTRK2 TXNIP CNN1 TNS2 F2R NDRG2 RPS2 COLEC12 PTPRZ1 SLC12A2 DACT3 FKBP5 HSPA1A THY1 TAGLN CCL3 PCSK7 CREB3L2 PTN SLC1A3 ENAH PALM2AKAP2 ACTG2 LTBP1 RGS5 MCAM IFITM3 HSPG2 COL3A1 HSP90AA1 ACTN1 PLN SYNM NFKBIA APOE IFI6 ACTA2 FILIP1L RRBP1 DDX3Y UTY USP9Y RPS4Y1

Column: Table_5.xlsx-Cytotoxic_CD8T_diff_sign-gene
Genes (8): MT-ND2 PTPRZ1 USP9Y RPS4Y1 MT-ND1 DDX3Y KDM5D UTY
